Gene lists read by software from the paper's tables and supplementary files (Rummagene). Names were converted to human gene symbols, whatever the organism studied; row order is not kept.

Genes (1919): AANAT, ABAT, ABCA1, ABCB11, ABCB4, ABCC10, ABCC3, ABCC4, ABCC5, ABCC8, ABCG2, ABL1, ABL2, ACACA, ACADSB, ACAT1, ACE, ACHE, ACKR3, ACLY, ACP5, ACTB, ACTC1, ACTL6A, ACTR2, ACVR2A, ACVR2B, ACVRL1, ADA, ADAM10, ADAM12, ADAM17, ADAM33, ADAM9, ADAMTS5, ADARB2, ADCY1, ADCYAP1, ADGRB1, ADGRG3, ADH1A, ADH1B, ADH1C, ADH4, ADI1, ADIPOQ, ADK, ADM, ADORA1, ADORA2A, ADORA2B, ADORA3, ADRA1A, ADRA1B, ADRA1D, ADRA2A, ADRA2B, ADRA2C, ADRB1, ADRB2, ADRB3, ADRM1, AFP, AGER, AGT, AGTR1, AHCY, AKR1A1, AKR1B1, AKR1C1, AKR1C2, AKR1D1, AKT1, AKT1S1, AKT3, ALAD, ALB, ALCAM, ALDH1A2, ALDH2, ALDH3A1, ALDH5A1, ALK, ALMS1, ALOX5, ALOX5AP, ALPL, AMH, AMHR2, AMY2A, ANGPT2, ANO1, ANPEP, ANXA1, ANXA3, ANXA5, AOX1, APH1B, APOA2, APOB, APOD, APOE, APP, APRT, AQP8, AREG, ARID1A, ARNT, ARSB, ART1, ART3, ASGR1, ASIC2, ASIC3, ASNS, ATF2, ATF3, ATF4, ATIC, ATM, ATP1A1, ATP1A2, ATP1A3, ATP1A4, ATP1B1, ATP1B2, ATP1B3, ATP2A2, ATP2C1, ATP4A, ATP4B, ATP7B, ATXN1L, AURKA, AURKB, AURKC, AVPR1B, AXL, B2M, B3GAT1, B4GALNT1, BACE1, BAD, BAX, BCAT2, BCL2, BCL2A1, BCL2L1, BCL2L10, BCL2L11, BCL2L2, BCL6, BCR, BDKRB1, BDKRB2, BDNF, BGLAP, BHLHE40, BHMT, BHMT2, BIRC3, BIRC5, BLK, BLM, BLVRA, BLVRB, BMP10, BRD1, BRD3, BRD4, BRSK1, BRSK2, BSG, C1QB, C1R, C1S, C5, C6, C7, C8G, CA1, CA12, CA13, CA14, CA2, CA3, CA4, CA5A, CA6, CA7, CA9, CACNA1A, CACNA1B, CACNA1C, CACNA1D, CACNA1E, CACNA1G, CACNA1H, CACNA1I, CACNA1S, CACNA2D1, CACNA2D2, CACNA2D3, CACNA2D4, CACNB3, CACNB4, CACNG1, CACNG2, CACNG3, CACNG4, CACNG5, CACNG6, CACNG7, CALCA, CALCB, CALCR, CALM1, CALY, CAMK1D, CAMK2B, CAMK2G, CAMK4, CAMLG, CANX, CARD9, CASP10, CASP14, CASP2, CASP3, CASP4, CASP6, CASP8, CASP9, CASR, CAST, CATSPER1, CAV1, CBL, CBLB, CBLC, CBR1, CCK, CCKAR, CCKBR, CCL11, CCL17, CCL18, CCL25, CCL3, CCL4, CCL5, CCL7, CCNA2, CCND1, CCND2, CCND3, CCNE1, CCR4, CCR5, CD14, CD19, CD1A, CD2, CD200, CD247, CD248, CD274, CD28, CD33, CD36, CD37, CD38, CD3D, CD3E, CD3G, CD4, CD40, CD44, CD47, CD5, CD52, CD55, CD58, CD6, CD7, CD74, CD79B, CD80, CD83, CD86, CD8B, CD8B2, CDA, CDC25C, CDC42, CDC42BPB, CDC7, CDH1, CDK1, CDK10, CDK11B, CDK12, CDK13, CDK14, CDK15, CDK17, CDK18, CDK19, CDK20, CDK3, CDK4, CDK5, CDK6, CDK7, CDK8, CDK9, CDKN1C, CDKN2B, CDKN2D, CDKN3, CDS1, CDX2, CEACAM3, CEACAM5, CEL, CELA1, CETP, CFLAR, CFTR, CGA, CGB3, CGB5, CH25H, CHAT, CHD1, CHEK1, CHEK2, CHKA, CHRM1, CHRM2, CHRM3, CHRM5, CHRNA1, CHRNA10, CHRNA3, CHRNA4, CHRNB1, CHRNB2, CHRNB4, CHRND, CHRNE, CHRNG, CHST11, CHUK, CIC, CIP2A, CISH, CKM, CLCA1, CLCN1, CLCN2, CLCN3, CLCNKA, CLDN18, CLEC4C, CLU, CNGA1, CNGA3, CNR1, CNR2, CNTFR, CNTN1, COIL, COL11A1, COL11A2, COL15A1, COL1A1, COL1A2, COL24A1, COL27A1, COL28A1, COL2A1, COL3A1, COL4A1, COL4A2, COL4A3, COL4A4, COL5A1, COL5A2, COL5A3, COL6A1, COL6A2, COL6A3, COL6A5, COL6A6, COMT, CORT, COX7C, COXFA4, COXFA4L2, CP, CPN1, CPS1, CPT1A, CPT1B, CPT2, CR1, CRABP2, CRBN, CREB1, CREBBP, CRH, CRHR1, CRHR2, CRMP1, CRTC1, CRTC2, CSF1, CSF1R, CSF2, CSF3, CSNK1A1, CSNK1D, CSNK1E, CSNK1G1, CSNK2A2, CSPG4, CST3, CTLA4, CTSB, CTSC, CTSD, CTSE, CTSF, CTSK, CTSO, CTSS, CTSV, CTSZ, CUL4A, CX3CL1, CXCL10, CXCL8, CXCR1, CXCR6, CYP11A1, CYP11B1, CYP11B2, CYP17A1, CYP19A1, CYP1A2, CYP1B1, CYP20A1, CYP26A1, CYP26B1, CYP26C1, CYP27A1, CYP27B1, CYP2B6, CYP2C19, CYP2C9, CYP2D6, CYP2E1, CYP3A4, CYP3A43, CYP3A5, CYP3A7, CYP4B1, CYP4F2, CYP51A1, CYP7B1, CYSLTR2, DAPK1, DBH, DBP, DCK, DCT, DDB1, DDC, DDIT3, DDIT4, DDR2, DDX43, DEFA1, DEFA5, DEPTOR, DES, DFFB, DGAT2, DHFR, DHODH, DIO1, DKK1, DLG4, DLL4, DLX3, DNMT1, DNTT, DOCK10, DOT1L, DPEP1, DPP7, DPP8, DPYD, DPYS, DPYSL2, DPYSL3, DR1, DRD1, DRD2, DRD3, DRD4, DRD5, DSG1, DSP, DTYMK, DUSP1, DUSP6, DYRK1B, E2F3, ECE2, EDN3, EDNRA, EDNRB, EED, EEF1A1, EEF2, EGF, EGLN2, EGR2, EHMT1, EIF2AK2, EIF2B1, EIF2S1, EIF4E, EIF4EBP1, ELANE, ELAVL1, ELN, EML4, EMP1, ENG, ENOSF1, ENPEP, ENTPD1, ENTPD2, EP300, EPCAM, EPHA10, EPHA2, EPHA4, EPHA6, EPHB1, EPHB2, EPHB4, EPHB6, EPHX1, EPHX2, EPO, EPOR, ERAP1, ERBB2, ERBB3, ERCC6, EREG, ERG, ESR1, ESR2, ESRRA, ESRRB, ESRRG, ETV1, ETV4, ETV5, ETV6, EZR, F10, F2, F2R, F2RL1, F2RL2, F2RL3, F5, FAAH, FABP1, FADD, FANCC, FAS, FBXW7, FCER1A, FCER1G, FCER2, FCGR1A, FCGR2A, FCGR3B, FDFT1, FDPS, FECH, FEN1, FFAR1, FFAR2, FFAR4, FGA, FGB, FGF1, FGF2, FGF23, FGF4, FGF6, FGFR1, FGFR3, FGFR4, FGG, FGR, FH, FHIT, FIP1L1, FKBP1A, FLCN, FLT1, FLT3, FLT4, FN1, FNTA, FNTB, FOLR1, FOSL1, FOXE1, FOXJ1, FOXO1, FPGS, FPR1, FPR2, FRK, FSHR, FUS, FXYD2, FYN, FZD1, FZD2, FZD5, FZD7, FZD8, GAA, GABBR1, GABBR2, GABPA, GABRA1, GABRA2, GABRA4, GABRA5, GABRA6, GABRB1, GABRB2, GABRB3, GABRD, GABRG1, GABRG2, GABRG3, GABRP, GABRR1, GABRR3, GADD45A, GAK, GAL, GALC, GALK2, GALP, GALR1, GAPDH, GART, GAS6, GATA2, GBA1, GC, GCGR, GCLC, GCLM, GDA, GDF2, GDNF, GFER, GGCX, GGH, GGPS1, GGT1, GHRH, GHRL, GJA1, GJA4, GJA5, GJA8, GJB2, GJB3, GJB4, GJB5, GJB6, GJC2, GJD2, GJD3, GJD4, GJE1, GLI1, GLO1, GLRA1, GLRA3, GLRB, GNAQ, GNG7, GNMT, GNRH1, GNRHR, GPA33, GPBAR1, GPD2, GPER1, GPI, GPNMB, GPR139, GPR17, GPR18, GPR183, GPR3, GPR35, GPR39, GPR55, GPR68, GPR84, GPRC6A, GRIA1, GRIA2, GRIA4, GRIK1, GRIK2, GRIK3, GRIK4, GRIK5, GRIN1, GRIN2A, GRIN2B, GRIN2C, GRIN2D, GRIN3A, GRIN3B, GRK1, GRK3, GRK4, GRK6, GRK7, GRM1, GRM3, GRM5, GRM7, GRM8, GRP, GSR, GSTO1, GSTP1, GUCA2A, GUCA2B, GUCY1A2, GUCY2C, GYPA, GZMA, GZMB, HAS3, HASPIN, HBA2, HBB, HCAR1, HCAR3, HCN1, HCN2, HCN3, HCN4, HCRTR1, HCRTR2, HDAC1, HDAC11, HDAC2, HDAC3, HDAC4, HDAC5, HDAC7, HDAC9, HDC, HEBP1, HERC2, HES1, HIF1A, HIPK1, HIPK3, HLA-B, HLA-DRA, HLA-DRB1, HLA-DRB5, HMGB1, HMGCS1, HMMR, HMOX1, HNF4A, HOXA9, HOXD1, HPD, HPGD, HPGDS, HPN, HRH1, HRH2, HRH3, HSD11B2, HSD3B1, HSD3B2, HSF1, HSP90AB1, HSP90B1, HSPA4, HSPA5, HSPA9, HSPB2, HSPD1, HSPG2, HTR1A, HTR1B, HTR1D, HTR1E, HTR2A, HTR2B, HTR3A, HTR3B, HTR3D, HTR3E, HTR4, HTR5A, HTR6, HTR7, HTRA1, HTT, HUS1, HVCN1, HYAL2, IBSP, ICAM3, IDI1, IDO1, IFI27, IFNAR1, IFNG, IFNGR1, IFNGR2, IFNL3, IFNLR1, IGF1, IGF1R, IGF2, IGFBP4, IKBKB, IKZF1, IL10, IL10RB, IL11, IL11RA, IL12A, IL12B, IL13, IL15, IL17A, IL17B, IL17C, IL17F, IL17RA, IL17RB, IL1A, IL1B, IL1R1, IL1R2, IL1RN, IL21R, IL22, IL23A, IL25, IL2RB, IL31RA, IL4, IL5RA, IL6, IL6R, IL6ST, IL7, IL9, ILF3, IMPA1, IMPDH2, INHBA, INHBE, INPP1, INSR, INSRR, IPO11, IPO13, IPO4, IPO7, IPO8, IPO9, IRS2, ISG15, ITGA2, ITGA2B, ITGA4, ITGA5, ITGAL, ITGAM, ITGB1, ITGB2, ITGB3, ITGB5, ITGB6, ITGB7, ITK, ITPKA, ITPKB, ITPR1, ITPR2, ITPR3, JAG1, JAK1, JAK2, JAK3, JMJD6, JUN, JUND, KAT5, KAT8, KCNA1, KCNA2, KCNA4, KCNA5, KCNA7, KCNB2, KCNC1, KCNC3, KCNC4, KCND2, KCND3, KCNE1, KCNF1, KCNG1, KCNG2, KCNG3, KCNH1, KCNH2, KCNH3, KCNH4, KCNH6, KCNH7, KCNH8, KCNJ1, KCNJ10, KCNJ11, KCNJ12, KCNJ13, KCNJ14, KCNJ2, KCNJ4, KCNJ5, KCNJ6, KCNJ8, KCNJ9, KCNK10, KCNK13, KCNK18, KCNK2, KCNK3, KCNK4, KCNK9, KCNN2, KCNN4, KCNQ1, KCNQ2, KCNQ3, KCNQ4, KCNQ5, KCNS1, KCNS2, KCNS3, KCNT1, KCNV1, KCNV2, KDM2A, KDM3A, KDM4C, KDM5A, KDM6B, KDM7A, KDR, KEAP1, KIF11, KIR2DL1, KIR2DL3, KISS1R, KIT, KLK1, KLK3, KLK4, KMT2A, KMT2D, KRAS, KRT18, KRT19, LAMA1, LAMA2, LAMA3, LAMA4, LAMA5, LAMB1, LAMB2, LAMB3, LAMB4, LAMC2, LAMC3, LAMP1, LAP3, LCAT, LCK, LCT, LDLR, LEPR, LGALS2, LGR4, LGR5, LHCGR, LIF, LIG1, LINGO1, LIPA, LIPC, LIPE, LIPF, LIPG, LMO2, LOXL2, LPAR2, LPAR5, LPO, LTB, LTB4R, LTF, LUM, LVRN, LYN, M6PR, MADCAM1, MAG, MAP2, MAP2K1, MAP2K2, MAP2K3, MAP2K4, MAP2K5, MAP2K6, MAP2K7, MAP3K1, MAP3K12, MAP3K13, MAP3K5, MAP3K7, MAP3K8, MAP3K9, MAP4K5, MAPK11, MAPK12, MAPK13, MAPK14, MAPK8, MAPK9, MAPKAP1, MAPKAPK2, MAPKAPK3, MAPKAPK5, MARK1, MARK3, MBL2, MBP, MC3R, MC5R, MCOLN1, MCOLN3, MDH2, MDK, ME3, METAP1, METAP1D, MGA, MGAM, MGMT, MINK1, MITF, MKI67, MKNK1, MLC1, MLST8, MME, MMP1, MMP14, MMP15, MMP16, MMP17, MMP2, MMP25, MMP26, MMP3, MMP7, MMP8, MMP9, MPL, MPO, MPST, MR1, MRGPRD, MRGPRX1, MS4A1, MS4A2, MSH2, MSH3, MSH6, MSLN, MSR1, MST1, MST1R, MSTN, MT1E, MT1F, MT1G, MT2A, MTAP, MTHFR, MTNR1A, MTOR, MTRR, MTTP, MUC1, MUC16, MUC2, MUC5AC, MVK, MYB, MYC, MYCN, MYD88, MYH6, MYH7, MYH7B, MYL2, MYL3, MYL7, MYLK2, MYO9B, NAAA, NAE1, NAGLU, NAGS, NALCN, NAMPT, NAPEPLD, NAPRT, NAT1, NAT2, NCAM1, NCF1, NCF2, NCOA3, NDUFA10, NDUFA11, NDUFA12, NDUFA13, NDUFA2, NDUFA3, NDUFA5, NDUFA6, NDUFA7, NDUFA8, NDUFA9, NDUFAB1, NDUFAF1, NDUFAF2, NDUFAF3, NDUFAF4, NDUFB1, NDUFB10, NDUFB2, NDUFB3, NDUFB4, NDUFB5, NDUFB6, NDUFB7, NDUFB8, NDUFB9, NDUFC1, NDUFC2, NDUFS1, NDUFS2, NDUFS3, NDUFS4, NDUFS5, NDUFS6, NDUFS7, NDUFS8, NDUFV1, NDUFV2, NDUFV3, NECTIN4, NEK1, NEUROD1, NF1, NF2, NFE2, NFE2L2, NFKB1, NFKB2, NGB, NGF, NMBR, NME1, NME2, NNMT, NOD1, NOS2, NOS3, NPC1L1, NPEPPS, NPFFR1, NPM1, NPPC, NPR1, NPR2, NPR3, NPY1R, NPY2R, NPY5R, NQO1, NQO2, NR1D1, NR1H2, NR1H4, NR1I3, NR2C1, NR2C2, NR2E3, NR3C1, NR3C2, NR4A1, NR5A1, NRAS, NRIP1, NRP1, NT5C2, NT5E, NTF3, NTRK1, NTRK2, NTRK3, NTS, NTSR1, NUAK1, OCLN, ODC1, OGG1, OPLAH, OPRD1, OPRK1, OPRM1, OSGIN2, OXT, OXTR, P2RX1, P2RX3, P2RX7, P2RY1, P2RY11, P2RY12, P2RY13, P2RY14, P2RY2, P2RY6, P4HB, P4HTM, PADI1, PAEP, PAH, PAK5, PALB2, PANX1, PANX3, PAPOLA, PARP1, PARP2, PARP3, PAX2, PC, PCBD1, PCSK1, PCSK5, PCSK9, PDCD1, PDCD4, PDE10A, PDE11A, PDE1A, PDE1B, PDE1C, PDE2A, PDE3A, PDE3B, PDE4A, PDE4C, PDE4D, PDE5A, PDE6B, PDE6C, PDE6D, PDE6G, PDE6H, PDE7A, PDE7B, PDE8A, PDE8B, PDE9A, PDGFA, PDGFB, PDGFC, PDGFD, PDGFRA, PDGFRB, PDHA2, PDHB, PDPK1, PDYN, PEBP1, PEMT, PER1, PGA3, PGA5, PGC, PGD, PGF, PGGT1B, PGP, PGR, PHKG1, PHKG2, PI3, PI4K2A, PI4K2B, PI4KA, PI4KB, PIGF, PIK3C2A, PIK3C2B, PIK3C2G, PIK3C3, PIK3CA, PIK3CB, PIK3CD, PIK3CG, PIK3R1, PIK3R2, PIK3R3, PIK3R4, PIK3R5, PIK3R6, PIM1, PIM3, PKD2L1, PKM, PKN2, PKN3, PLA2G1B, PLA2G2A, PLA2G4A, PLA2G5, PLA2G6, PLA2G7, PLAT, PLAU, PLG, PLIN3, PLK2, PLK3, PLTP, PMAIP1, PMEL, PMP22, PMS2, PMVK, PNLIP, PNP, POLA2, POLD1, POLE, POLG, POU5F1, PPA1, PPARA, PPARD, PPAT, PPIA, PPIB, PPID, PPP1R1B, PPP3CA, PPP3CB, PPP3CC, PPP3R2, PPT1, PPY, PRIM1, PRKAA1, PRKAA2, PRKACA, PRKACB, PRKACG, PRKAR2B, PRKCA, PRKCB, PRKCD, PRKCE, PRKCG, PRKCH, PRKCI, PRKCQ, PRKCZ, PRKD1, PRKD2, PRKD3, PRKG1, PRL, PRLHR, PRLR, PRMT1, PRMT3, PRMT8, PROC, PROS1, PROZ, PRRT2, PRSS1, PSCA, PSEN1, PSEN2, PSMA1, PSMA2, PSMA3, PSMA4, PSMA5, PSMA6, PSMA7, PSMA8, PSMB10, PSMB11, PSMB2, PSMB3, PSMB4, PSMB5, PSMB6, PSMB7, PSMB8, PSMB9, PSMC1, PSMC2, PSMC3, PSMC3IP, PSMC4, PSMC5, PSMC6, PSMD1, PSMD11, PSMD12, PSMD13, PSMD14, PSMD2, PSMD3, PSMD5, PSMD6, PSMD8, PSMD9, PSME1, PSME2, PSME3, PSME4, PSMF1, PTAFR, PTCH1, PTEN, PTGDR, PTGER2, PTGER3, PTGER4, PTGES, PTGES3, PTGIR, PTGIS, PTGS1, PTGS2, PTH, PTH1R, PTHLH, PTK2, PTK2B, PTMA, PTP4A1, PTP4A3, PTPN4, PTPN6, PTPRB, PTPRC, PTPRD, PTPRF, PTPRS, PTPRZ1, PVALB, PXN, PYGB, PYGL, PYGM, PZP, QPCT, RAC1, RAD51, RAF1, RALA, RAMP1, RAMP2, RAMP3, RARA, RARB, RARG, RARRES1, RBL1, RBL2, RBP3, RBP4, RBX1, REG1A, REG3A, RET, RFC1, RHD, RICTOR, RIPK1, RIT1, RLN2, RNASEH2A, RNF112, RNPEP, RNPEPL1, ROCK1, RORA, RORB, RORC, ROS1, RPE65, RPS19, RPS6KA1, RPS6KA2, RPS6KA4, RPS6KA5, RPS6KB1, RPS6KB2, RPSA, RPTOR, RRM1, RRM2, RRM2B, RUNX3, RXFP1, RXRA, RXRB, RXRG, RYR1, RYR2, RYR3, S100A12, S100A8, S100B, S1PR1, S1PR2, S1PR4, S1PR5, SAA1, SAG, SCD, SCG5, SCN10A, SCN11A, SCN1A, SCN1B, SCN2A, SCN2B, SCN3A, SCN3B, SCN4A, SCN4B, SCN5A, SCN7A, SCN8A, SCN9A, SCNN1A, SCNN1B, SCNN1D, SDC1, SDF4, SDHB, SDS, SELE, SEM1, SENP8, SERPINA3, SERPINA5, SERPINA6, SERPINB2, SERPINF1, SERPING1, SETD2, SFTPA1, SFTPB, SGK2, SH2B3, SHH, SI, SIAH1, SIGMAR1, SIK1, SIK3, SIRT1, SIRT3, SLAMF1, SLAMF6, SLAMF7, SLC10A1, SLC11A2, SLC12A1, SLC12A2, SLC12A3, SLC12A5, SLC15A1, SLC16A1, SLC16A3, SLC17A9, SLC18A1, SLC18A2, SLC19A1, SLC1A1, SLC1A2, SLC1A5, SLC22A1, SLC22A11, SLC22A12, SLC22A6, SLC22A8, SLC23A1, SLC23A2, SLC25A1, SLC27A1, SLC28A1, SLC28A2, SLC29A1, SLC29A2, SLC29A4, SLC2A2, SLC2A4, SLC2A5, SLC32A1, SLC34A2, SLC36A1, SLC38A3, SLC44A1, SLC44A4, SLC47A1, SLC52A2, SLC5A1, SLC5A11, SLC5A3, SLC5A4, SLC5A8, SLC6A1, SLC6A15, SLC6A19, SLC6A2, SLC6A3, SLC6A4, SLC6A9, SLC7A11, SLC9A5, SLCO1A2, SLCO1C1, SLCO2A1, SLCO2B1, SLCO4C1, SLK, SLPI, SMAD2, SMAD4, SMAD7, SMARCA4, SMN1, SMO, SMPD4, SMYD2, SNAP25, SNCA, SOAT1, SOD1, SOST, SOX10, SP3, SP7, SPARC, SPHK2, SPINT1, SPP1, SPR, SPTLC2, SPTLC3, SQLE, SRC, SRD5A1, SRD5A2, SRD5A3, SRGN, SRMS, SST, SSTR2, SSTR3, SSTR5, STAB2, STAG3, STAT2, STAT3, STAT5B, STK10, STK11, STK17A, STK24, STK3, STK36, STK4, STMN1, SUFU, SULT1A2, SULT2A1, SV2A, SYT2, TAAR1, TAC1, TAC3, TACR2, TACSTD2, TAGLN, TAP2, TAT, TBX21, TCN1, TDO2, TEAD1, TEK, TERT, TET2, TFF3, TFPI2, TG, TGFB2, TGFB3, TGFBR1, TGM2, TH, THBD, THBS1, THBS2, THBS4, THPO, THRA, THRB, TIE1, TJP1, TK2, TLE3, TLR4, TMSB10, TNC, TNF, TNFRSF10A, TNFRSF10B, TNFRSF11A, TNFRSF11B, TNFRSF12A, TNFRSF18, TNFRSF1B, TNFRSF8, TNFRSF9, TNFSF10, TNFSF11, TNFSF13, TNFSF13B, TNFSF14, TNFSF4, TNIK, TNK2, TNNC1, TNNC2, TNNI2, TNNT3, TOP1, TOP1MT, TOP2A, TOP2B, TPBG, TPCN1, TPCN2, TPH1, TPH2, TPM3, TPMT, TPO, TPP1, TPP2, TPSAB1, TPSB2, TPSD1, TPT1, TPX2, TRAP1, TRH, TRHR, TRIT1, TRPC4, TRPC7, TRPM1, TRPM2, TRPM3, TRPM5, TRPM6, TRPM7, TRPV1, TRPV4, TRPV5, TSC1, TSC2, TSHB, TSHR, TSPO, TSSK1B, TUBA1A, TUBA1B, TUBA1C, TUBA3D, TUBA3E, TUBA4A, TUBB, TUBB1, TUBB2A, TUBB2B, TUBB3, TUBB4B, TUBB6, TUBB8, TXN, TXNIP, TXNRD1, TXNRD2, TXNRD3, TYK2, TYMP, TYMS, TYR, TYRP1, UBA3, UBE2D1, UBR1, UCP1, UCP2, UGCG, UGDH, USP1, USP5, UTS2R, VAMP1, VAMP2, VAV1, VCAM1, VCAN, VDAC1, VDAC2, VDAC3, VEGFB, VEGFC, VHL, VIM, VIP, VIPR2, VKORC1, VKORC1L1, VPS37A, VWF, WEE1, WNK1, WNT7A, WRN, WT1, WWOX, XDH, XPNPEP1, XPNPEP3, XPO1, XRCC5, YES1, ZACN, ZAP70, ZEB1, ZFP36L2
Column: 41467_2020_20087_MOESM11_ESM.xlsx-Supplementary_Data_8B-Drug_chembl
Caption: S-LDSC. We determined that the non-coding annotations retained the bulk of the overall signals (**8**)  Supplementary Dataset 8

Genes (194): ABCB1, ADAM10, ADIPOQ, ADORA2A, ADRB3, ALOX5AP, APCS, APH1A, APH1B, APP, BDKRB2, BICD1, BRD2, BRD3, BRD4, C5AR1, CACNA1B, CAMKK2, CASR, CCAR2, CCKAR, CCKBR, CCL11, CCL7, CCL8, CCR1, CCR3, CCR5, CCR9, CD3D, CD3E, CD3G, CD4, CDH2, CHRM3, CHRM4, CHRNA3, CHRNA4, CHRNA5, CHRNA6, CHRNA7, CHRNB2, CLEC16A, CNR2, CNTN5, CTLA4, CTSK, CXCL1, CXCL2, CXCL3, CXCL5, CXCL8, CXCR2, CYSLTR2, DPP3, DPP4, DRD2, DRD3, DYRK3, EDNRA, EDNRB, EGR1, ELANE, EVI5, FAAH, FGF10, FH, GABRA2, GHSR, GJD2, GLP1R, GPBAR1, GRIN1, GRIN2B, GRM5, GSK3B, HCAR2, HCRTR1, HCRTR2, HHIP, HRH1, HRH3, HTR1A, HTR1B, HTR4, HTR6, IFNL3, IKBKB, IL13, IL18, IL1R1, IL23A, IL4, IL5, IL6, IL7R, ITGA4, ITGAV, ITGB1, JAK3, KCNC2, KCNMA1, KCNN4, LDHA, LEP, LRRK2, MAG, MAPK11, MAPK14, MCHR1, MCHR2, METAP2, MLNR, MME, MMP12, MMP9, MS4A2, NCSTN, NFKBIL1, NLRP1, NLRP3, NMNAT2, NOS2, NR1D1, NRXN1, NTRK2, OPRK1, OPRM1, OSM, OXTR, P2RX7, P4HA1, P4HA2, P4HB, PDE4A, PDE5A, PIK3CA, PLA2G7, PPARD, PRKAG1, PSEN1, PSEN2, PSENEN, PTGDR, PTGER1, PTGES, PTGIR, PTGS1, PTGS2, PTH1R, PYGB, RIPK2, RORA, RORC, RTN4, S100A9, S1PR1, SCN9A, SDHB, SDHD, SIRT1, SIRT2, SIRT3, SIRT4, SIRT5, SIRT6, SIRT7, SLC10A1, SLC10A2, SLC22A5, SLC5A1, SLC6A4, SLC6A9, SP110, STIM1, STK39, SYK, TACR1, TACR2, TACR3, TBXA2R, TGFB1, TGFBR1, TLR4, TLR9, TNFRSF1A, TNFSF11, TNNI3K, TRPC3, TRPC6, TRPM8, TRPV1, UTS2R, ZAP70
Column: 41467_2020_20087_MOESM11_ESM.xlsx-Supplementary_Data_8B-DrugTarget_Nelson2012
Caption: S-LDSC. We determined that the non-coding annotations retained the bulk of the overall signals (**8**)  Supplementary Dataset 8

Paper: PMC7721881 (part 13 of 81)
